Paper: PMC3841266
Gene lists read by software from the paper's tables and supplementary files (Rummagene). Names were converted to human gene symbols, whatever the organism studied; row order is not kept.

Column: mmc3.xlsx-Sheet1-gene
Caption: for genes encoding transmembrane proteins with differential expression levels between GFP+ and GFP− cells (**Table S2**)  Table S2. RNA-Seq Data of Cell Surface Markers Differentially Expressed in GFP+ and GFP− Day 8 AFE Cells, Related to Figure 6
Genes (146): ABCG2 ACE ACKR3 ADAM10 ALCAM ANPEP ATP1B3 B2M B3GAT1 BCR BST2 C5AR1 CCL2 CCR10 CCR7 CD109 CD151 CD160 CD163 CD164 CD164L2 CD200 CD24 CD248 CD276 CD302 CD320 CD34 CD4 CD40 CD44 CD46 CD47 CD52 CD55 CD58 CD59 CD63 CD68 CD7 CD70 CD74 CD79B CD81 CD83 CD9 CD93 CDCP1 CDH1 CDH2 CDH5 CEACAM1 CLEC2L CSF1 CXCR4 DDR1 DLL1 DPP4 EGFR ENG ENTPD1 EPCAM ERBB2 ERBB3 FAS FGFR4 FZD4 FZD7 GP1BA HAVCR1 HLA-A HLA-B HLA-C HLA-DQA2 HLA-DRB1 HLA-DRB5 ICAM1 ICAM3 IFNAR1 IFNGR1 IFNGR2 IFNLR1 IGF1R IL10RB IL13RA1 IL2RB IL6 IL6R INSR ITGA2B ITGA3 ITGA5 ITGA6 ITGA9 ITGAE ITGAV ITGB1 ITGB5 JAG1 JAG2 KIT LAMP1 LAMP2 LGALS3 LRRC32 LTBR MCAM MICA MICB MME NCAM1 NCR1 NECTIN1 NECTIN2 NGFR NOTCH1 NOTCH2 NOTCH3 NT5E PCNA PDGFRA PDGFRB PDPN PLAUR PROCR PTGDR2 PTPRJ PVR SDC1 SEMA4D SEMA7A SIRPA TEK TFRC TGFB1 THBD THY1 TNFRSF10A TNFRSF10B TNFRSF10C TNFRSF12A TNFRSF8 TNFSF13 TNFSF4 TRAP1 TSPAN7
